Paper: PMC7782476
Gene lists read by software from the paper's tables and supplementary files (Rummagene). Names were converted to human gene symbols, whatever the organism studied; row order is not kept.

Column: 41467_2020_20434_MOESM7_ESM.xlsx-KLF14_string_interactions-node1; 41467_2020_20434_MOESM7_ESM.xlsx-all_nodes_no_dups-KLF_node_1
Caption: Supplementary Data 4
Genes (134): ADAMTS9, ADCY5, ADIPOQ, AGMO, AKAP9, AKT1, AKT2, AMER3, ARAP1, ARCN1, AXIN2, C2CD4A, C2CD4B, CAMK1D, CCP110, CDC123, CDC20, CDK1, CDKAL1, CEBPB, CEP135, CEP152, CEP192, CEP63, COG2, COPA, COPB2, COPE, COPG1, COPG2, COPZ1, COPZ2, CPAP, CREBBP, CTLA4, CTNNB1, DEGS1, DEGS2, DGKB, DUSP9, EGF, ELOVL2, ELOVL5, EP300, FHL2, FOXP3, FTO, GCG, GRB2, HDAC1, HDAC2, HDAC3, HHEX, IFNG, IGF1, IGF1R, IGF2BP2, IL2, IL2RA, ING2, INS, INSR, IRS1, IRS2, JAK2, JAZF1, KCNE1, KCNE2, KCNE3, KCNJ2, KIF11, KIF14, KIF20A, KIF4A, KLF14, LEP, MAPK14, MAPK8, MKLN1, MTNR1B, MTOR, NAGK, NCOA1, NCOA2, NCOR1, NCOR2, NFATC2, NLK, PDX1, PGM3, PHF12, PIK3R1, PLIN1, PLK1, PLK4, PPARG, PPARGC1A, PRC1, PTPN1, PTPN11, RXRA, RXRB, RXRG, SAP130, SAP18, SAP30, SAP30L, SFMBT1, SH2B2, SH3GLB2, SHC1, SIN3A, SLC30A8, SOCS3, SPTLC3, SPTSSA, SPTSSB, STIL, SUDS3, TCF7L2, THADA, TLE1, TLE3, TLE4, TNFRSF18, TP53, TP53INP1, TPX2, TRIM59, TSGA13, TSPAN8, TYW1B, ZBED3, ZFAND6

Column: 41467_2020_20434_MOESM7_ESM.xlsx-KLF14_string_interactions-node2; 41467_2020_20434_MOESM7_ESM.xlsx-all_nodes_no_dups-KLF_node_2
Caption: Supplementary Data 4
Genes (142): ADAMTS9, ADCY5, ADIPOQ, AGMO, AGPAT5, AKAP9, AKT2, AMER3, ARAP1, ARCN1, ARID4B, AURKA, AXIN2, C2CD4A, C2CD4B, CCP110, CDC123, CDC20, CDK1, CDKAL1, CEBPB, CEP135, CEP152, CEP63, COG2, COPA, COPB1, COPB2, COPE, COPG1, COPG2, COPZ1, CPAP, CREBBP, CTLA4, CTNNB1, DEGS1, DEGS2, DGKB, DUSP9, EGF, ELOVL2, ELOVL5, EP300, FABP4, FADS2, FHL2, FOXP3, FTO, GCG, GNPNAT1, GRB2, HDAC1, HDAC2, HDAC3, HHEX, IDE, IFNG, IGF1, IGF1R, IGF2BP2, IL2, IL2RA, ING2, INS, INSR, IRS1, IRS2, JAK2, JAZF1, KCNE1, KCNE2, KCNE3, KCNJ2, KCNQ1, KIF11, KIF14, KIF20A, KIF4A, KLF14, LEP, MAPK14, MAPK8, MKLN1, MTNR1B, MTOR, MXD1, NCOA1, NCOA2, NCOR1, NCOR2, NFATC2, NLK, PDX1, PGM3, PHF12, PIK3R1, PIK3R2, PLIN1, PLK1, PLK4, PPARG, PPARGC1A, PRC1, PTPN1, PTPN11, R3HDML, RPS6KB1, RXRA, RXRB, RXRG, SAP130, SAP30, SAP30L, SFMBT1, SH2B2, SH3GLB2, SHC1, SIN3A, SLC30A8, SOCS3, SPTLC1, SPTLC3, SPTSSA, SPTSSB, STIL, SUDS3, TCF7L2, THADA, TLE1, TLE4, TNFRSF18, TP53, TP53INP1, TPX2, TRIM59, TSGA13, TSPAN8, TUBGCP6, USP26, ZBED3, ZFAND6

Column: 41467_2020_20434_MOESM7_ESM.xlsx-trim28_string_interactions-node1; 41467_2020_20434_MOESM7_ESM.xlsx-all_nodes_no_dups-T28_node_1
Caption: Supplementary Data 4
Genes (192): ATM, BCAS2, BCL2L1, BUD31, CDC40, CDC5L, CDKN1A, CHEK1, CHEK2, CHERP, CPSF2, CPSF3, CPSF7, CREBBP, CRNKL1, CSTF3, CTNNBL1, CWC15, CWC22, DAXX, DDX42, DDX46, DDX5, DHX8, E2F1, EFTUD2, EIF4A3, ELAVL1, EP300, FANCD2, FUS, GATAD2A, H2AX, HDAC1, HNRNPA2B1, HNRNPC, HNRNPF, HNRNPH1, HNRNPK, HNRNPU, HSPA8, KRABD5, LIG4, MDC1, MDM2, MDM4, MRE11, MTA1, MTA2, MYB, NBN, NCOR1, PCBP1, PCBP2, PHF12, PLRG1, PRPF19, PRPF3, PRPF6, PRPF8, PTBP1, RAD50, RANBP2, RANGAP1, RB1, RBBP4, RBBP7, RBM17, RBM22, RBMX, SAE1, SART1, SENP1, SF3A1, SF3A3, SF3B1, SF3B2, SF3B3, SF3B6, SIN3A, SKI, SLU7, SMAD4, SNRNP200, SNRNP40, SNRNP70, SNRPA1, SNRPB, SNRPD1, SNRPD2, SNRPD3, SNW1, SRRM1, SRRM2, SRSF1, SRSF7, SUDS3, SUMO1, SUMO2, SUMO3, SYF2, SYMPK, TBL1XR1, TP53, TP53BP1, TP53BP2, TP73, TRIM28, U2SURP, UBA2, UBE2I, USP39, WDR33, XAB2, ZFP90, ZIM2, ZKSCAN7, ZKSCAN8, ZNF100, ZNF101, ZNF112, ZNF114, ZNF133, ZNF136, ZNF140, ZNF160, ZNF175, ZNF19, ZNF195, ZNF197, ZNF2, ZNF205, ZNF212, ZNF224, ZNF25, ZNF250, ZNF256, ZNF264, ZNF268, ZNF274, ZNF282, ZNF30, ZNF304, ZNF320, ZNF324, ZNF333, ZNF33A, ZNF33B, ZNF34, ZNF354A, ZNF382, ZNF41, ZNF420, ZNF426, ZNF430, ZNF432, ZNF433, ZNF436, ZNF440, ZNF45, ZNF460, ZNF479, ZNF496, ZNF517, ZNF519, ZNF544, ZNF548, ZNF554, ZNF555, ZNF556, ZNF568, ZNF569, ZNF573, ZNF582, ZNF585B, ZNF587, ZNF595, ZNF616, ZNF621, ZNF658, ZNF668, ZNF669, ZNF671, ZNF679, ZNF689, ZNF708, ZNF721, ZNF732, ZNF738, ZNF74, ZNF771, ZNF772

Column: 41467_2020_20434_MOESM7_ESM.xlsx-trim28_string_interactions-node2; 41467_2020_20434_MOESM7_ESM.xlsx-all_nodes_no_dups-T28_node_2
Caption: Supplementary Data 4
Genes (121): AQR, ATM, BCAS2, BCL2L1, BUD31, CDC40, CDC5L, CDKN1A, CHEK1, CHEK2, CHERP, CPSF2, CPSF3, CPSF7, CREBBP, CRNKL1, CSTF3, CTNNBL1, CWC22, DAXX, DDX42, DDX46, DDX5, DHX8, E2F1, EFTUD2, EIF4A3, ELAVL1, EP300, FANCD2, FUS, GATAD2A, H2AX, HDAC1, HNRNPA2B1, HNRNPC, HNRNPF, HNRNPH1, HNRNPK, HNRNPU, HSPA8, MDC1, MDM2, MDM4, MRE11, MTA1, MTA2, MXD1, MYB, NBN, NCOR1, PCBP1, PCBP2, PHF12, PLRG1, PRPF19, PRPF3, PRPF6, PRPF8, PTBP1, RAD50, RANBP2, RANGAP1, RARA, RB1, RBBP4, RBBP7, RBM17, RBM22, RBMX, SAE1, SART1, SENP1, SF3A1, SF3A3, SF3B1, SF3B2, SF3B3, SF3B6, SIN3A, SKI, SLU7, SMAD4, SNRNP200, SNRNP40, SNRNP70, SNRPA1, SNRPB, SNRPD1, SNRPD2, SNRPD3, SNW1, SRRM1, SRRM2, SRSF1, SRSF7, SUMO1, SUMO2, SUMO3, SYF2, SYMPK, TERF2, TP53, TP53BP1, TP53BP2, TP73, TRIM28, U2SURP, UBA2, UBE2I, USP39, WDR33, XAB2, ZNF10, ZNF212, ZNF263, ZNF317, ZNF350, ZNF436, ZNF689, ZNF764

Column: 41467_2020_20434_MOESM7_ESM.xlsx-node_1_v_node_1-COPZ1; 41467_2020_20434_MOESM7_ESM.xlsx-node_1_v_node_2-COPZ1
Caption: Supplementary Data 4
Genes (133): ADAMTS9, ADCY5, ADIPOQ, AGMO, AKAP9, AKT1, AKT2, AMER3, ARAP1, ARCN1, AXIN2, C2CD4A, C2CD4B, CAMK1D, CCP110, CDC123, CDC20, CDK1, CDKAL1, CEBPB, CEP135, CEP152, CEP192, CEP63, COG2, COPA, COPB2, COPE, COPG1, COPG2, COPZ2, CPAP, CREBBP, CTLA4, CTNNB1, DEGS1, DEGS2, DGKB, DUSP9, EGF, ELOVL2, ELOVL5, EP300, FHL2, FOXP3, FTO, GCG, GRB2, HDAC1, HDAC2, HDAC3, HHEX, IFNG, IGF1, IGF1R, IGF2BP2, IL2, IL2RA, ING2, INS, INSR, IRS1, IRS2, JAK2, JAZF1, KCNE1, KCNE2, KCNE3, KCNJ2, KIF11, KIF14, KIF20A, KIF4A, KLF14, LEP, MAPK14, MAPK8, MKLN1, MTNR1B, MTOR, NAGK, NCOA1, NCOA2, NCOR1, NCOR2, NFATC2, NLK, PDX1, PGM3, PHF12, PIK3R1, PLIN1, PLK1, PLK4, PPARG, PPARGC1A, PRC1, PTPN1, PTPN11, RXRA, RXRB, RXRG, SAP130, SAP18, SAP30, SAP30L, SFMBT1, SH2B2, SH3GLB2, SHC1, SIN3A, SLC30A8, SOCS3, SPTLC3, SPTSSA, SPTSSB, STIL, SUDS3, TCF7L2, THADA, TLE1, TLE3, TLE4, TNFRSF18, TP53, TP53INP1, TPX2, TRIM59, TSGA13, TSPAN8, TYW1B, ZBED3, ZFAND6

Column: 41467_2020_20434_MOESM7_ESM.xlsx-node_1_v_node_1-XAB2; 41467_2020_20434_MOESM7_ESM.xlsx-node_2_v_node_1-XAB2
Caption: Supplementary Data 4
Genes (191): ATM, BCAS2, BCL2L1, BUD31, CDC40, CDC5L, CDKN1A, CHEK1, CHEK2, CHERP, CPSF2, CPSF3, CPSF7, CREBBP, CRNKL1, CSTF3, CTNNBL1, CWC15, CWC22, DAXX, DDX42, DDX46, DDX5, DHX8, E2F1, EFTUD2, EIF4A3, ELAVL1, EP300, FANCD2, FUS, GATAD2A, H2AX, HDAC1, HNRNPA2B1, HNRNPC, HNRNPF, HNRNPH1, HNRNPK, HNRNPU, HSPA8, KRABD5, LIG4, MDC1, MDM2, MDM4, MRE11, MTA1, MTA2, MYB, NBN, NCOR1, PCBP1, PCBP2, PHF12, PLRG1, PRPF19, PRPF3, PRPF6, PRPF8, PTBP1, RAD50, RANBP2, RANGAP1, RB1, RBBP4, RBBP7, RBM17, RBM22, RBMX, SAE1, SART1, SENP1, SF3A1, SF3A3, SF3B1, SF3B2, SF3B3, SF3B6, SIN3A, SKI, SLU7, SMAD4, SNRNP200, SNRNP40, SNRNP70, SNRPA1, SNRPB, SNRPD1, SNRPD2, SNRPD3, SNW1, SRRM1, SRRM2, SRSF1, SRSF7, SUDS3, SUMO1, SUMO2, SUMO3, SYF2, SYMPK, TBL1XR1, TP53, TP53BP1, TP53BP2, TP73, TRIM28, U2SURP, UBA2, UBE2I, USP39, WDR33, ZFP90, ZIM2, ZKSCAN7, ZKSCAN8, ZNF100, ZNF101, ZNF112, ZNF114, ZNF133, ZNF136, ZNF140, ZNF160, ZNF175, ZNF19, ZNF195, ZNF197, ZNF2, ZNF205, ZNF212, ZNF224, ZNF25, ZNF250, ZNF256, ZNF264, ZNF268, ZNF274, ZNF282, ZNF30, ZNF304, ZNF320, ZNF324, ZNF333, ZNF33A, ZNF33B, ZNF34, ZNF354A, ZNF382, ZNF41, ZNF420, ZNF426, ZNF430, ZNF432, ZNF433, ZNF436, ZNF440, ZNF45, ZNF460, ZNF479, ZNF496, ZNF517, ZNF519, ZNF544, ZNF548, ZNF554, ZNF555, ZNF556, ZNF568, ZNF569, ZNF573, ZNF582, ZNF585B, ZNF587, ZNF595, ZNF616, ZNF621, ZNF658, ZNF668, ZNF669, ZNF671, ZNF679, ZNF689, ZNF708, ZNF721, ZNF732, ZNF738, ZNF74, ZNF771, ZNF772

Column: 41467_2020_20434_MOESM7_ESM.xlsx-node_1_v_node_2-SNRNP200; 41467_2020_20434_MOESM7_ESM.xlsx-node_2_v_node_2-SNRNP200
Caption: Supplementary Data 4
Genes (120): AQR, ATM, BCAS2, BCL2L1, BUD31, CDC40, CDC5L, CDKN1A, CHEK1, CHEK2, CHERP, CPSF2, CPSF3, CPSF7, CREBBP, CRNKL1, CSTF3, CTNNBL1, CWC22, DAXX, DDX42, DDX46, DDX5, DHX8, E2F1, EFTUD2, EIF4A3, ELAVL1, EP300, FANCD2, FUS, GATAD2A, H2AX, HDAC1, HNRNPA2B1, HNRNPC, HNRNPF, HNRNPH1, HNRNPK, HNRNPU, HSPA8, MDC1, MDM2, MDM4, MRE11, MTA1, MTA2, MXD1, MYB, NBN, NCOR1, PCBP1, PCBP2, PHF12, PLRG1, PRPF19, PRPF3, PRPF6, PRPF8, PTBP1, RAD50, RANBP2, RANGAP1, RARA, RB1, RBBP4, RBBP7, RBM17, RBM22, RBMX, SAE1, SART1, SENP1, SF3A1, SF3A3, SF3B1, SF3B2, SF3B3, SF3B6, SIN3A, SKI, SLU7, SMAD4, SNRNP40, SNRNP70, SNRPA1, SNRPB, SNRPD1, SNRPD2, SNRPD3, SNW1, SRRM1, SRRM2, SRSF1, SRSF7, SUMO1, SUMO2, SUMO3, SYF2, SYMPK, TERF2, TP53, TP53BP1, TP53BP2, TP73, TRIM28, U2SURP, UBA2, UBE2I, USP39, WDR33, XAB2, ZNF10, ZNF212, ZNF263, ZNF317, ZNF350, ZNF436, ZNF689, ZNF764

Column: 41467_2020_20434_MOESM7_ESM.xlsx-node_2_v_node_1-COPB1; 41467_2020_20434_MOESM7_ESM.xlsx-node_2_v_node_2-COPB1
Caption: Supplementary Data 4
Genes (141): ADAMTS9, ADCY5, ADIPOQ, AGMO, AGPAT5, AKAP9, AKT2, AMER3, ARAP1, ARCN1, ARID4B, AURKA, AXIN2, C2CD4A, C2CD4B, CCP110, CDC123, CDC20, CDK1, CDKAL1, CEBPB, CEP135, CEP152, CEP63, COG2, COPA, COPB2, COPE, COPG1, COPG2, COPZ1, CPAP, CREBBP, CTLA4, CTNNB1, DEGS1, DEGS2, DGKB, DUSP9, EGF, ELOVL2, ELOVL5, EP300, FABP4, FADS2, FHL2, FOXP3, FTO, GCG, GNPNAT1, GRB2, HDAC1, HDAC2, HDAC3, HHEX, IDE, IFNG, IGF1, IGF1R, IGF2BP2, IL2, IL2RA, ING2, INS, INSR, IRS1, IRS2, JAK2, JAZF1, KCNE1, KCNE2, KCNE3, KCNJ2, KCNQ1, KIF11, KIF14, KIF20A, KIF4A, KLF14, LEP, MAPK14, MAPK8, MKLN1, MTNR1B, MTOR, MXD1, NCOA1, NCOA2, NCOR1, NCOR2, NFATC2, NLK, PDX1, PGM3, PHF12, PIK3R1, PIK3R2, PLIN1, PLK1, PLK4, PPARG, PPARGC1A, PRC1, PTPN1, PTPN11, R3HDML, RPS6KB1, RXRA, RXRB, RXRG, SAP130, SAP30, SAP30L, SFMBT1, SH2B2, SH3GLB2, SHC1, SIN3A, SLC30A8, SOCS3, SPTLC1, SPTLC3, SPTSSA, SPTSSB, STIL, SUDS3, TCF7L2, THADA, TLE1, TLE4, TNFRSF18, TP53, TP53INP1, TPX2, TRIM59, TSGA13, TSPAN8, TUBGCP6, USP26, ZBED3, ZFAND6

Column: 41467_2020_20434_MOESM7_ESM.xlsx-IDed_proteins_from_overlay-1v1; 41467_2020_20434_MOESM7_ESM.xlsx-IDed_proteins_from_overlay-2v2
Caption: Supplementary Data 4
Genes (8): CREBBP, EP300, HDAC1, NCOR1, PHF12, SIN3A, SUDS3, TP53

Column: 41467_2020_20434_MOESM7_ESM.xlsx-IDed_proteins_from_overlay-1v2
Caption: Supplementary Data 4
Genes (8): CREBBP, EP300, HDAC1, MXD1, NCOR1, PHF12, SIN3A, TP53

Column: 41467_2020_20434_MOESM7_ESM.xlsx-IDed_proteins_from_overlay-2v1
Caption: Supplementary Data 4
Genes (7): CREBBP, EP300, HDAC1, NCOR1, PHF12, SIN3A, TP53
